Gene lists read by software from the paper's tables and supplementary files (Rummagene). Names were converted to human gene symbols, whatever the organism studied; row order is not kept.

Genes (29): COX8C, COX16, COX11, COX7A1, COX7B2, COX4I1, COX7A2, COX19, MT-CO3, COX6B1, COX17, COX10, COX5A, COX7B, COX20, COX6C, COX4I2, MT-CO2, MT-CO1, COX8A, COX7C, COX15, COX18, COX6B2, COX6A2, COX7A2L, COX14, COX6A1, COX5B
Column: nutrients-12-01749.nxml--Gene
Caption: family, COX2 was the most downregulated gene, with −332.4-fold change versus the vehicle control (**Table 2**)  A representative list of COX genes showing differential fold-expression changes in OC- treated group as compared to vehicle control groupCOX2COX1COX7BCOX7CCOX6A1COX3COX20COX6CCOX7A2LCOX6B1COX11COX5ACOX7A2COX4I1COX8ACOX17COX15COX16COX18COX6A2COX7A1COX10COX14COX4I2COX8CCOX6B2COX5BCOX7B2COX19

Paper: PMC7353354
